Source: Rummagene, which extracts columns of genes from supplementary tables. Genes are given as human symbols even where the study used another organism, and not in the table's order.

Genes (5): BGLAP, HMOX1, NLRP3, GAPDH, RUNX2
Column: 12903_2023_Article_3827.nxml--Gene
Caption: HPDLFs were seeded in 6-well plates (**1**)  Primers used for RT-qPCRGAPDHNLRP3ASCCaspase-1HO-1ALPOCNRUNX2

Paper: PMC10773113
